Paper: PMC10558338
Gene lists read by software from the paper's tables and supplementary files (Rummagene). Names were converted to human gene symbols, whatever the organism studied; row order is not kept.

Column: mmc2.xlsx-Table_S2-Table_S2_Univariate_Cox_regression_analysis_of_overall_survival_for_costimulatory_molecule_genes
Caption: Multimedia component 2
Genes (60): CD27, CD274, CD276, CD28, CD40, CD40LG, CD70, CD80, CD86, CTLA4, EDA, EDA2R, EDAR, FAS, FASLG, HHLA2, ICOS, ICOSLG, LTA, LTB, LTBR, NGFR, PDCD1, PDCD1LG2, RELT, TMIGD2, TNF, TNFRSF10A, TNFRSF10B, TNFRSF10C, TNFRSF10D, TNFRSF11A, TNFRSF11B, TNFRSF12A, TNFRSF13B, TNFRSF13C, TNFRSF14, TNFRSF17, TNFRSF18, TNFRSF19, TNFRSF1A, TNFRSF1B, TNFRSF21, TNFRSF25, TNFRSF4, TNFRSF6B, TNFRSF8, TNFRSF9, TNFSF10, TNFSF11, TNFSF12, TNFSF13, TNFSF13B, TNFSF14, TNFSF15, TNFSF18, TNFSF4, TNFSF8, TNFSF9, VTCN1
